Source: Rummagene, which extracts columns of genes from supplementary tables. Genes are given as human symbols even where the study used another organism, and not in the table's order.

Genes (5): BGLAP, BMP2, COL1A2, GAPDH, MMP9
Column: v1.xml-Table_2-Gene

Paper: PMC6510590
